Paper: PMC4589301
Source: Rummagene, which extracts columns of genes from supplementary tables. Genes are given as human symbols even where the study used another organism, and not in the table's order.

Column: v1.xml-Table_2-Gene
Genes (25): CACNG3, CACYBP, CTTN, DSPP, GARRE1, GDAP2, GSPT1, HNRNPA0, HOOK3, HRNR, IFI16, MKRN2, MKRN2OS, MSX1, NFKBIB, NPLOC4, NSD2, PLIN5, RPTOR, RSL1D1, SLC25A10, VANGL2, WIF1, XPR1, XYLT1
